Paper: PMC12680885
Gene lists read by software from the paper's tables and supplementary files (Rummagene). Names were converted to human gene symbols, whatever the organism studied; row order is not kept.

Column: 395_2025_1141_MOESM1_ESM.pdf-8-Antibody
Genes (5): CNP GAPDH NPPA NPR1 PDE2A
